Paper: PMC7396297
Gene lists read by software from the paper's tables and supplementary files (Rummagene). Names were converted to human gene symbols, whatever the organism studied; row order is not kept.

Column: NIHMS1550161-supplement-1550161_Supp_Tab1-19.xlsx-S8-Unnamed_2
Caption: genome-wide diploid and 22q11.2 haploid regions of the genomes. Routine QC metrics were performed (**Table S1**)
Genes (14): ARVCF, C22orf39, CLTCL1, COMT, HIRA, KLHL22, LRRC74B, MED15, P2RX6, RTN4R, SCARF2, SLC25A1, TANGO2, UFD1

Column: NIHMS1550161-supplement-1550161_Supp_Tab1-19.xlsx-S9-Unnamed_2
Caption: genome-wide diploid and 22q11.2 haploid regions of the genomes. Routine QC metrics were performed (**Table S1**)
Genes (15): C22orf39, CDC45, CLTCL1, COMT, GNB1L, HIRA, LRRC74B, MED15, P2RX6, RTN4R, SCARF2, SLC25A1, TANGO2, TXNRD2, UFD1

Column: NIHMS1550161-supplement-1550161_Supp_Tab1-19.xlsx-S10-Unnamed_2
Caption: genome-wide diploid and 22q11.2 haploid regions of the genomes. Routine QC metrics were performed (**Table S1**)
Genes (10): ARVCF, C22orf39, CLTCL1, COMT, GNB1L, HIRA, RTN4R, SLC25A1, TANGO2, UFD1

Column: NIHMS1550161-supplement-1550161_Supp_Tab1-19.xlsx-S11-Unnamed_2
Caption: genome-wide diploid and 22q11.2 haploid regions of the genomes. Routine QC metrics were performed (**Table S1**)
Genes (12): ARVCF, C22orf39, CDC45, CLTCL1, COMT, DGCR2, GNB1L, HIRA, RTN4R, SLC25A1, TANGO2, UFD1

Column: NIHMS1550161-supplement-1550161_Supp_Tab1-19.xlsx-S13-Unnamed_2
Caption: genome-wide diploid and 22q11.2 haploid regions of the genomes. Routine QC metrics were performed (**Table S1**)
Genes (14): AIFM3, ARVCF, CLTCL1, DGCR2, DGCR8, GNB1L, HIRA, MED15, PI4KA, RTN4R, SLC25A1, TANGO2, TRMT2A, ZNF74

Column: NIHMS1550161-supplement-1550161_Supp_Tab1-19.xlsx-S14-Unnamed_2
Caption: genome-wide diploid and 22q11.2 haploid regions of the genomes. Routine QC metrics were performed (**Table S1**)
Genes (12): ARVCF, C22orf39, CDC45, CLTCL1, DGCR2, DGCR8, GNB1L, HIRA, RTN4R, SLC25A1, TANGO2, TRMT2A
